Source: Rummagene, which extracts columns of genes from supplementary tables. Genes are given as human symbols even where the study used another organism, and not in the table's order.

Genes (8): CD163, CD86, CEACAM8, CD14, PTPRC, MRC1, CD80, FCGR1A
Column: 12931_2018_777_MOESM1_ESM.docx-2-Marker
Caption: Data from the two human cohorts from distinct geographical locations, UK (Additional file **1**)  Table S1. Demographics of the EHPC study participants- UK. Table S2. Demographics of study participants – Malawi. Table S3. Summary of the panel composition at the UK site (no shading) and Malawi site (grey shading). Fig. S1. Gating strategy used to identify human alveolar macrophages in the UK Cohort. Fig. S2. Gating strategy used to identify human alveolar macrophages in the Malawi Cohort. (DOCX 681 kb)

Paper: PMC5907303
